Paper: PMC8921962
Gene lists read by software from the paper's tables and supplementary files (Rummagene). Names were converted to human gene symbols, whatever the organism studied; row order is not kept.

Column: cro-0015-0086.nxml--Variant
Caption: All variants were rare with population allele frequencies between 0.001 and 0.01 (Table **2**)  Population frequencies of the variantsBRCA1BRCA2CD19ELAC2MSH3TINF2
Genes (6): BRCA2, BRCA1, CD19, TINF2, MSH3, ELAC2
